Paper: PMC9134578
Source: Rummagene, which extracts columns of genes from supplementary tables. Genes are given as human symbols even where the study used another organism, and not in the table's order.

Column: 13041_2022_934_MOESM2_ESM.xlsx-Table_S5-Table_S5_Top-10_ARCHS4_co-expressed_TFs_and_putative_target_DEGs
Caption: 10 for each group were matched for age, postmortem interval (PMI), and pH; Age: 44.**2**  Additional file 2: Table S1. Subject information; Table S2. Full list of the main 251 DEGs; Table S3. Cell-type enrichment analysis using single-cell level gene expression profiles obtained from murine habenula; Table S4. Top-10 GO-BP terms and related genes; Table S5. Top-10 ARCHS4 co-expressed TFs and putative target DEGs; Table S6. List of EC markers that did not exhibit significant changes in mRNA expression levels
Genes (10): BCL6B BMP2 ELK3 EPAS1 ERG NR4A1 PLXND1 SOX17 SOX18 SOX7
